Paper: PMC12687060
Gene lists read by software from the paper's tables and supplementary files (Rummagene). Names were converted to human gene symbols, whatever the organism studied; row order is not kept.

Column: ECE3-15-e72641.nxml-TABLE_3-Model
Genes (5): ATP5PF, F2, F3, F5, RLN2
